Source: Rummagene, which extracts columns of genes from supplementary tables. Genes are given as human symbols even where the study used another organism, and not in the table's order.

Genes (5): ATP5F1B, SLC37A4, IL3, FGF1, UGT3A1
Column: mmc1.pdf-12-Unnamed_0; mmc18.pdf-2-Drug; mmc19.pdf-22-Unnamed_0

Genes (129): MYH15, RBP4, ZNF407, SLC35D2, JAKMIP3, ZNF584, ATOH8, PGM1, PWP1, PPP2R3C, VHLL, PDCD5, NPAS3, RBPMS, NFE2, CBS, PIGL, RPL24, SSR1, PCNP, ZNF837, WDR4, BBOX1, LYN, UTRN, ADAD1, GPR20, FAM222B, BLTP1, MRPL19, COG5, MATR3, C14orf132, SLC52A3, ARHGEF3, PLD5, MYO5A, PLAGL1, TCF25, TMEM268, OPRM1, PSMA6, SLITRK6, FIGNL1, ZNF367, VAV3, PRDM7, ZBTB35, SPATA12, UPF3A, MYO1B, VAMP8, PKNOX1, TIGD7, URI1, ZNF263, ZNF229, STX11, LMBRD1, ASAH2B, ST6GALNAC1, PLIN4, CDC16, TTC19, HAPLN1, PRKACG, NIM1K, CCNE1, ZBTB11, CEP97, TRMT10C, BCL11A, MANBA, STK32C, MAT2A, GGCX, UBE2E1, FOXJ2, LY75, SUCLG2, FAM177A1, UNC13D, ZNF497, SF3B5, MCM5, PDIA4, SLC27A5, ACO1, IKZF1, HLA-B, VAMP5, ASCL4, SLFN14, SLC43A2, OR7D2, OSBP2, PRORP, CENPV, POM121L12, ZNF596, SENP7, ZNF75A, PRDM4, SLC1A5, PLCB1, NFKBIZ, ZSWIM7, SRP54, C7orf33, CD302, S100P, NXPE3, NFKB1, IMPG2, BCL2A1, PRIMA1, PKN3, ZNF285, NDUFV3, H2BC13, HMOX1, HBP1, RPS5, SH3GL2, ARPP19, ERVH48-1, GPR22, OR2W3, ZNF180
Column: mmc3.xlsx-Table_S4-Unnamed_5

Genes (68): PAQR6, UPF3A, SPOUT1, SUCLG2, RPS5, CHMP2A, TUBB3, SLC2A3, SLC1A5, ZNF263, ZNF837, C5orf47, SMG5, SEMA4A, ZNF497, RETSAT, VAMP8, PWP1, GNLY, MZF1, HBP1, ZSWIM7, HLA-C, PKN3, WDR4, PTP4A3, ZNF584, ZSCAN22, PIGL, TMEM79, COG5, NCOR1, STK32C, PWWP2B, NFKBIA, PKNOX1, MAT2A, MRFAP1, OR1F1, SENP7, TMEM150A, LMNA, H3-3B, C2orf68, PLAGL1, CBS, CEP97, SLC45A4, TTC19, S100P, BAZ2B, RNF181, USP39, RPL23A, FAM177A1, ZNF184, NFE2, DHRS13, ZNF132, PRORP, U2AF1, MYO5A, CPEB4, ZNF75A, PGM1, MANBA, SLFN11, BCL2A1
Column: mmc4.xlsx-Table_S5-Unnamed_4

Genes (37): RASL10B, CNTNAP5, ANXA5, NLRC5, DLGAP2, S100P, DAOA, SRBD1, SLFN14, TENT5C, BTNL8, IKZF1, PEX12, FAM222B, MAT2A, ARHGEF3, REEP3, SLC44A5, ERAL1, BCL11A, NRP2, SMOX, FIGNL1, JMJD1C, ACSBG2, FLOT2, PLAGL1, EXOC6B, AP2B1, TRAF4, NCR3, OR2W3, RFX2, ARSJ, BTNL3, ZFP36L1, SP140
Column: mmc8.xlsx-Table_S16-Unnamed_8

Genes (846): ARPC2, MAX, TCF7L2, ESR1, MACO1, ATF7IP, CTDSP1, SMOX, RNF43, PSMB8, UBE2L3, CILP2, TRNT1, EPS15L1, LSM4, MARK3, ATP2A1, NFKB1, VARS2, L3MBTL2, S1PR1, VMP1, CD79B, STAG1, SNCA, PLAUR, RPN1, CLN3, RTN4RL2, SP140, TMCC2, ZC3H7B, CREBL2, HLA-DQB2, CATIP, CDH3, CMC1, FEN1, CD2AP, CCND2, MFSD2A, NOS1AP, KLHL8, AK3, ADAD1, RAB7A, DDX54, MAP4, ECE1, CIMAP1A, ZNF692, ST6GAL1, PACS2, TRIM39, CSNK2A2, RRP12, RIN3, GPBAR1, LITAF, PNOC, SLC22A3, CR1L, RABEP2, TRIM33, TP63, CMKLR1, NKX2-3, CD80, OPRL1, NPAS2, GFI1B, ENDOG, LRRIQ4, SSR1, IKZF1, STX1B, ZNF354A, TSBP1, ACO2, TTLL4, CEBPD, APOC1, BUD13, IKZF3, LEPROT, TCF12, ARHGAP24, RPL6, HLA-DRB5, CD247, VIL1, IL27, CYP24A1, CDYL2, MICB, CYP26A1, REL, MYNN, KLHL11, CENPW, BAZ1A, PKN2, CCR1, NFKBIA, TMEM131L, TM9SF4, ABCC5, CDK13, IL5RA, BCL2A1, CCR6, CIITA, NPEPPS, THADA, MMP3, SLC22A10, RHOBTB3, CSRNP3, RPS6KB1, CDK9, BBC3, PRR14, OR2J3, REST, AGBL2, SIRPB2, KCNQ1, ZC2HC1A, SMAP1, EVI5, GIMAP4, MCHR1, BBS9, CYP2C8, PIGL, DOCK4, ZFPM1, GYPA, IL7R, IKZF4, H4C3, HOXA7, GRB10, ZNF513, DHX38, CPN1, TEX9, TEF, CCR3, HLA-DPB1, PTPRJ, CLU, RTBDN, PTCH1, S100B, PLCL2, SUOX, SHROOM3, MINK1, SLC7A8, GNA12, NUAK2, DOCK7, MRPL22, SH2B3, GRIP1, CTDP1, TMEM60, FAH, H2AC15, PIGC, H2AC12, MNS1, PDCL2, WAC, LPAR1, CYP27C1, TRERF1, TRIM10, RBM5, TRIM31, ITPKA, PDSS2, RCC2, GSDMA, GCKR, SLC39A11, TRIM26, EHMT2, SURF6, ZBTB12, WNT3, RNF5, ATG4C, FTO, AGPAT1, SRR, BEST1, CRHR1, ANKRD55, GZMB, MAPRE1, TMCC1, VAMP5, ZYG11A, RSPH10B2, NEK8, HLA-DQA1, PSMA1, NDUFS3, ZNF652, DDX4, FBXL7, HHEX, TIMMDC1, RAD50, TMEM258, PDLIM4, PRL, IGSF9B, FIGNL1, CHRM2, PLEKHM1, HLA-G, ATXN1, RORA, MPO, ZBTB35, TKT, PLCD4, SAPCD1, GALNT2, TNPO1, BCL2L11, TMPRSS6, NFAT5, ATP8B1, NRBP1, GSDMB, PDE4B, SELP, KAT8, CPNE2, PCLAF, HLA-DOB, MAML3, PLBD1, NEUROD2, TRAF3IP3, RNFT1, SLC18A1, IFITM2, MADD, CALR3, PDGFRB, ZBTB38, DLK1, IRF1, TRPM8, TYK2, LMAN1L, SHE, FPR3, TENT5C, LTA, CCDC121, WDR25, PGD, AFF1, TNFSF15, ACTL6B, PTPN2, C11orf21, VCAM1, PLEC, NFE2, ARID5B, SPATA31H1, EDC4, CDC16, IL7, ZNF512, ZNF12, BAZ1B, MAML1, BCKDK, EPHA1, CCNY, SLC7A10, GLS, KDF1, DOCK8, MAFB, PCGF3, LAMP3, GCDH, SPPL2C, ZFP36L2, PLCB3, RPS26, MTPAP, BTBD8, GP1BA, L3MBTL3, MRPS31, JUND, TSPAN15, C5orf47, AP2B1, C11orf58, GC, TBKBP1, FERMT2, RALY, C10orf62, CREB5, MYL2, CSNK1G3, FARSA, CXCR4, HSD17B4, VARS1, ZBTB42, SPOCD1, LIF, BZW2, IFIH1, ITIH3, EDN3, GPR183, ADAM29, TMBIM1, SKIC2, SLC14A1, PEPD, BCL6, GYPB, SH2B1, BTN3A1, ZBTB17, RSBN1, CDSN, MCCD1, ELP6, APOB, SACK1E, SERPINA1, TNFAIP3, NOD2, ITPK1, APOA5, SBSPON, SLC22A5, TRMT10C, HLA-C, PTGES3, MAP3K8, OASL, KLF3, CDH1, ZNF285, ZPR1, RAD51B, CTLA4, PDILT, F7, GLIS3, RASA2, SLC5A6, ZNF282, NELFE, GUCA2B, FAAP24, MAP2K5, CAPN14, ZNF292, TP53INP1, HORMAD2, TAP2, PBRM1, TMEM79, NFKBIL1, GPN1, TSSK6, CYREN, BLTP1, TNXB, IQGAP1, USP37, SULT1A1, VPS37C, ALKBH1, ABCA1, GPX5, NCF4, HIP1, LARP1, TSPOAP1, POU5F1, SYCE2, KCNN4, HLA-DRA, FOXS1, BRD3, APOE, CENPE, CDK6, RPP21, EFCAB13, NOL4L, CHRNG, ANGPTL3, NUPR1, PRRT1, POLR2B, NCOA5, KPNA4, CX3CR1, RPH3A, DIPK1A, MYB, ARRDC3, MAPK10, CLPTM1L, LEMD2, KPNB1, CWC22, SCNN1A, RPS13, SERINC2, HEATR5B, TNFRSF6B, BAK1, CYP3A5, SKOR1, IGF1R, SKAP2, XPO1, PTGER4, KDM4B, PRKN, NANS, PTPRC, POGLUT3, ZNF831, TAGAP, LYPD5, SESN1, AHI1, COMMD7, HLA-A, FAS, SOX6, ACOXL, CLEC18A, CCR7, WNT16, SATB1, IL2RA, GPR65, SEH1L, GATM, RGS1, SCRIB, RIC8B, WNT7A, INSIG2, ARFRP1, ATP6V1G2, GPR20, GNAS, PPIF, KLF1, EBF1, PITX1, CPS1, MYO9A, ACAT1, TOM1, STN1, RHBDD2, IL3, FRMD5, MOAP1, RAB3IL1, ZBTB40, JAK1, SLC12A9, SIK3, NADSYN1, ATP5F1B, NPIPB6, HEATR3, HMG20A, ORMDL3, MERTK, TBX2, NEK6, BMAL1, PKP1, BCL2, CDPF1, FCRL3, RBMS1, CFI, BLK, BAG6, SENP6, TBL2, IL13, TNS3, NEU1, ZPBP2, HAVCR1, PCIF1, PTTG1IP, ATF6B, PTPN11, FADS1, CYP2A6, MCCC1, PHTF1, RAB11A, GPSM3, ADGRG6, ANTXR2, CLIC4, ITGAL, MAPK4, CUL2, AAGAB, QTRT1, ZNF646, JPH2, BTNL2, ERBB3, CAVIN1, HLA-DMA, MICA, IL5, CAPSL, ETS1, LYN, CDC42SE2, C6orf15, IL23R, PBX2, MYO1G, TBC1D5, CDKN2B, CYP3A43, IGFBP4, GATAD2A, ATXN2, DNMT3A, TCAP, GKAP1, NPAT, FLACC1, STH, EP300, INAVA, CELF4, IKZF2, CRTC1, NCR3, FOXO1, TNF, CPT1A, CANX, ZNF496, MEF2C, FADS3, ARHGEF3, MBTD1, PSMD3, HLA-DQB1, CRBN, CCR5, RAB3GAP1, RBX1, CPEB4, C11orf65, CHD7, TLR6, SF3B5, EPO, PEX14, SLC38A9, CSF3R, TANK, GPR141, HMGCS2, ZNF516, PPP2R3C, NAA25, H1-0, OR1D5, RBM38, FLT3, TRIM15, LSM2, TNFRSF1A, OR14J1, MEPE, HLA-DRB1, SYT4, MUCL3, IL2, PLA2R1, SLC17A3, TERT, BANK1, HABP2, PRF1, C2CD4A, AOC1, ULK3, LY6G5B, BACH2, GRP, PCCB, SMARCE1, GOLGA6A, EBLN1, LYZ, ZCCHC24, TSPAN32, RAP1GAP2, VKORC1, ZNF335, BRAP, PPP4R4, ERAP1, BTBD6, SLC12A7, RBBP8, ZFPM2, SUPT4H1, LTF, SH2B2, SCD5, CNNM2, ANO2, ADGRD2, ARK2C, IRF4, DLC1, GIGYF2, LCT, DNASE2, LY75, FNDC4, PRDX6, TCF19, PRR12, RAB5B, PKN3, NLGN1, KDM6B, MUC21, GRAMD1B, CCHCR1, ITIH4, ENSA, CDK12, MLN, LRRC31, RCOR1, PSORS1C1, PLTP, HORMAD1, STAT4, PDIA4, CLEC16A, CSF2, RFX6, STRN4, ZFP90, ADGB, SCARB1, FLOT2, MLXIPL, FBXL19, ZNF462, NACC1, FOXO3, NCOA2, IL38, CHI3L1, PMAIP1, RREB1, AIF1, PLD4, ITGA4, PRDX1, ZDHHC18, MYO9B, SLC22A4, PHETA1, ZKSCAN3, PRELID2, DOCK10, PIGV, IL1R1, PSMD13, PRKAG2, TUBD1, GUCY1B1, TOMM7, SLFN14, CEBPE, TLR1, GMDS, LSP1, KIF21B, HFE, FOLH1, COPZ1, BSN, ADNP, TPM1, SMIM23, KDELR2, CCDC85A, PRRC2A, TRPS1, DEFA3, GNB1L, APOM, HLA-DQA2, KLRC4, TNFSF8, CXCR5, PBX4, FAM13A, ATXN2L, BCL11A, CDC42BPA, GPR84, PRORP, NPDC1, OBP2B, HLA-B, CD164, RPAP2, PRDM6, ARHGAP19, RBM17, RGS14, PPP1R11, ABCC1, OTX1, MAPT, DAAM2, ADH7, NOTCH4, MAT2A, MANBA, VPS52, APOF, LTBR, WIPF2, VEGFA, RIC8A, ANKRD9, PDYN, HLX, CDKN1A, GRINA, JAZF1, ADRB2, ADRA1D, IRF8, KLF2, SLC25A15, REV3L, UGT3A1, STAT2, ABCG2, RWDD2B, CCR2, ACMSD, OR51V1, CDKN1C, CRTC3, FKBP5, FLRT1, HGFAC, CIMAP1B, AKR1C1, CETP, PSORS1C2, PLEKHH2, PARP10, YDJC, IL22RA2, UGT1A8, ZC3H12A, EOMES, CYP8B1, MOG, SPRED2, RERE, TNFSF13B, FBXW11, DLD, KLRC1, PTPN22, ATP1B2, ZNF746, PNPLA3, NISCH, KANSL1, VAMP8, ENPP6, TFR2, TNS1, KIF9, LPL, MSH5, LRRC34, SLC60A2, DOCK6, IL18RAP, CSNK2B, KDSR, CD244, ATF1, ZFP36L1, CCRL2, CD40, C1orf53, CD69, RNF123, PRXL2B, ARL17B, ZBTB16, WHR1, GTF2I, PPARG, TRAFD1, OR2W3, TRIM39-RPP21, MAGI1, CELF1
Column: mmc14.xlsx-Table_S12-Unnamed_6

Genes (378): WHR1, ZBTB38, RWDD2B, HAPLN4, NOTCH4, SULT1A2, MAFB, APOM, MICA, JMJD1C, RASGEF1B, ODF1, FRMD5, AUTS2, IL7, GRB10, EPS15L1, TM6SF2, BRD3, UGT1A8, CILP2, RSBN1, EBF1, EVI5, KLRC4, PLEC, PRR14, TCN1, CRP, LIME1, NFE2, REST, SH2B1, MARK3, RBM5, VMP1, OR51B6, PTPRJ, CSTA, IKZF3, RABEP2, WNT3, INPP5F, SLC22A5, SERPINA1, ZC2HC1A, MIER1, ZNF678, WASL, ZC3H7B, PSORS1C2, FLI1, SLFN14, CTF1, RHOF, TSBP1, IL12B, GKAP1, PIGV, GUCA2B, PSMD3, NUAK2, NLRP6, NELFE, CD164, PSORS1C1, SLC12A7, UBLCP1, ATP5F1B, PLEKHH2, TCF7L2, FEN1, PDE8B, MRPS31, MYB, GATA2, CEBPE, SPATA12, FTO, ADGRB1, SLC50A1, BACH2, RFX6, ZFP36L2, ATXN2, AHI1, LTA, GPR20, AP2B1, SCD5, DNLZ, CRHR1, FAH, PLCL2, IRF8, OR51V1, RBX1, ORMDL3, CPEB4, RRN3, CANX, ARK2C, CDPF1, SCNN1A, CIMAP1A, PKN3, TSSK6, HORMAD2, ZNF318, ZBTB35, RBMS1, KDM4B, CD40, PBX2, NPIPB6, HLA-DQA1, ANKRD55, LCT, ZPR1, FLT3, LTBR, FADS3, TRIM26, SLC25A15, TAP1, PPP1R11, IL27, IL13, FHL5, SALL3, SLC9A4, SF3B5, REEP3, TRIM39, ERBB3, TRPS1, MAML1, STAT4, CMC1, SPTLC3, RPP21, PLAUR, PPP2R3C, TUBD1, MBTD1, ECE1, CCL21, RPS6KB1, RPH3A, ELP6, HLA-DRB5, ATF1, ATF6B, UBE2L3, MANBA, ZFP36L1, MAML3, ZNF513, FADS1, CAST, ERI1, BTBD8, RRP12, PACRG, POLR2B, NDUFS3, VAMP8, JPH2, RSPO3, SKIC2, ZNF516, SLCO1A2, CCR5, DIPK1A, CREB5, PIGL, KLF9, ARHGAP45, FOXO3, BCL11A, RBM38, ENDOG, NCOA1, UMPS, KLF2, NDFIP1, TRIM31, BCL6, ABCA1, MUCL3, HLA-G, PHTF1, CLN3, ATP2A1, RBBP8, FIGNL1, IFITM2, SLC22A4, THADA, RPL6, TNXB, TMEM131L, GPR84, GRAMD1B, CDC42SE2, KANSL1, IKZF1, MAT2A, CX3CR1, MYO1G, ETS1, SIGLEC9, HHEX, SHE, GSDMA, COPZ1, SAPCD1, TRIM15, PSMD13, BTNL2, CCR3, PDYN, TRMT10C, LY6G5B, RFX2, PTPN11, SPPL2C, CFAP251, HABP4, PEX13, SFXN2, MEF2C, TRAFD1, STH, ZC3H4, POU5F1, MYBPC3, MAPT, SURF6, GRINA, LRRC25, ARHGEF3, ZDHHC18, NFKBIL1, TMEM263, ST6GAL1, LYZ, SEH1L, C6orf15, TENT5C, TAGAP, CSRNP1, CCR2, L3MBTL3, SPTA1, SPATA31H1, NCF4, PDLIM4, CCL24, HLA-DQB1, IL12A, RYBP, CYP26B1, C3AR1, RAB3GAP1, CHD7, RIC8A, ACVRL1, GPSM3, BRAP, FKBP5, SUOX, PARP10, AGBL2, IL3, HORMAD1, MACO1, LSP1, ADRB2, ACKR1, CCRL2, VAMP5, HLA-B, ACMSD, ACO2, GPN1, EP300, ACOXL, APOBR, FOXO1, PPP1R16B, CDK6, ZBTB16, LIF, APOA5, LY75, CCDC121, RPN1, ADRA1D, RPS26, ITGA4, GATAD2A, GSDMB, HLA-DMA, BCL2L11, HLX, NFKB1, ELL, SULT1A1, HLA-DQB2, MUC21, GFRA4, APOE, OLFM2, NEK6, MEF2D, GFI1B, FES, ENSA, HLA-DRA, RNF5, ARID5B, PHETA1, PBX4, CETP, ZNF282, TCF19, LRRC18, ATXN2L, PRTN3, FOXS1, HEMGN, HLA-C, ZPBP2, RAB7A, IL18RAP, CELF1, LIMD2, ATP6V1G2, GCKR, CALR3, RAD21, NUPR1, STXBP5, HLA-DQA2, BCL2A1, PRDM9, DOCK8, ZNF512, NREP, RPAP2, SNAP47, SPRED2, MICB, SH2B3, GFI1, KCND3, RHBDD2, RAB3IL1, MLN, TRIM39-RPP21, AGPAT1, GLCCI1, KIF9, SATB1, CTLA4, EHMT2, MADD, CCR1, ZCWPW1, NPAT, RASA2, ZBTB12, HLA-A, IRF1, TMEM258, NAA25, TEF
Column: mmc15.xlsx-Table_S18-Unnamed_7

Paper: PMC11019359
